Gene lists read by software from the paper's tables and supplementary files (Rummagene). Names were converted to human gene symbols, whatever the organism studied; row order is not kept.

Genes (797): TRAPPC3L ABRACL CYP4A22 MRPS17 ARSJ PID1 GCK CFAP74 CHD4 NANOS1 MTHFD1L MEIOB F2RL3 MAP3K9 CCDC148 FFAR2 SPPL3 MAP4 PTPDC1 KBTBD11 RUFY1 S1PR2 TMEM138 EPN2 NREP OTUD1 TEF MOGAT3 SLC25A25 APOLD1 SPTBN4 THRSP NLN TMEM150C SLC28A1 MYRIP CAND2 PLA2G5 PRRT4 ASXL1 HAO2 CHDH ZFP36 SOAT2 TBC1D2B AQP6 SIX4 TUBA1C CYP2C8 SLC17A2 DYNLRB2 ARHGEF28 MTO1 GLUL IL33R KDM5B CASTOR2 DPF3 ARHGAP10 NECTIN1 HSDL1 ADGRA3 PKNOX2 GNA14 ACSM2B APBB1IP SLC12A6 RALGPS1 IQCE NUP93 CAMKK1 HCN4 PSTPIP2 TUBA1B CSF3 SLCO4A1 SLC43A3 EYA2 ELMO1 GARNL3 MPPED1 SRGAP2 ANKRA2 EMP2 GAL3ST1 P2RX7 DROSHA CYP26A1 PER1 COMT CHP1 SUDS3 BHMT DBP KCTD15 BTC ICMT SH3RF3 ADM SLC6A20 CALN1 RTL3 RAB4A TASP1 PLA1A ACO1 INTS4 APCDD1 FANCA CDYL HACD1 TCEA2 SLC25A37 OSGIN1 IFNLR1 HERPUD1 HPR ALDH1B1 KLF10 GOLGA2 SLC24A1 ARMC12 SCN2A DIO1 TUBA8 ARL10 GDA PGM2 NTSR1 LIX1L HMGA1 HTR2A FOXP3 PRICKLE2 GBE1 GRK4 ZNF487 NPTN ZNF555 DAO TFCP2L1 PPP2R5A GOT2 ADAM19 TUBB4B ESR1 HDAC1 NECTIN4 NT5DC3 SLC2A4 TUBB2B BMAL1 ADGRD1 LRRC20 OSBPL1A LRR1 POLR2C INPP5A N4BP2L1 ASB13 HCN3 PCP4L1 HS3ST2 FZD5 PDHB SMAP2 PANK1 CUX2 TKFC NRG2 FNIP2 DDX25 SPIRE1 CYFIP2 AQP3 COLGALT2 PRSS8 ZNF586 ZNF608 FASN FOXO1 ZNF821 SLC22A23 DOK5 NCAPD3 EEF2K CYP3A5 B3GALT1 NOS1AP ING2 ADSS1 PDE4DIP CCN4 KIAA1549 TUBB4A CFAP91 ARG1 PHF21A STK38 PDLIM1 NOL7 UPB1 STX18 TBX3 IDO2 TMEM218 ANKFN1 UBE2R2 STAB2 NRG3 CYP8B1 ANKRD29 SLC25A33 MEST GJC3 LONRF3 SUSD3 FERMT1 AMIGO1 USP2 TAGLN2 HECW2 KRT85 TSC22D3 BHLHE41 LONRF1 DENND10 PLEKHA7 SERPINE2 CFAP20DC CATSPERE BSCL2 LIMD1 F2RL2 PPP2R2B HILPDA PSMA2 UTS2 NOTUM QDPR TBC1D22B PBX2 DDIT4 ADORA2A NOAZFP MYORG ULBP3 ATP10D ID4 PRODH POLB AMZ1 DTNBP1 ALPK1 MROH2A TMEM140 NRG4 CYP4F11 FFAR4 KREMEN1 STEAP2 KCNA4 RDH10 IGSF21 RNF144B ELFN1 ZNF697 GASK1A ADARB1 CAMK2N1 RAD54L2 KRTAP5-6 TRIL H1-0 RNF24 SH2B3 STEAP1 MYLIP SPSB1 MSL1 GALNT11 CLTCL1 LETM2 BTG1 USP18 PIK3IP1 FAM117B CCNE1 DGKG DNMT3L CRY2 SPATA9 SLC25A43 PUS3 BAIAP2L1 DDO PTPRT GRPEL1 RAB26 ENC1 ANGPT4 ASPA PGBDF PCYT1B SEC14L1 TMC7 CYP11A1 SAP30 CPS1 KCTD8 KDM4B RREB1 TUBG1 CLMN CEMIP2 CYP2B6 ATP10A CARMIL1 EYA4 CKAP4 RNF146 XG CIMIP6 ASB4 CITED2 SMAD7 CCL14 CCL16 LINC02798 FBXO36 SORCS2 SLC7A8 PPIP5K1 FOXN4 EPHB1 PGBD2 SGK1 MLX FKBP1B MAB21L4 MAT1A WASF1 NSD2 SNAP91 PNKD GTF3A GMPR DUSP3 ZDHHC23 IFRD2 CDADC1 DYRK3 NR1D1 ST6GALNAC1 CS PCED1B ZNF385D KMO MTUS2 OSBPL10 CRYM STK35 SRGAP2B STAU1 CRY1 C1RL PSD4 ACMSD FKBP4 MEX3A PHACTR3 TOX3 SIN3A WSB1 SEC61A2 IRF6 LIAS PHYHIPL KTI12 ABHD17C SLC6A12 LEAP2 FAM124A NR6A1 GPR153 SLC16A9 DGCR6 SCML2 STAC ZNF30 PRKCE TEX30 GRM2 RHOU MCHR1 DIP2A RPH3AL G0S2 PYCR1 ST6GALNAC3 SNAI2 MERTK MB21D2 FBXO7 NET1 TDO2 NUTM2B HERPUD2 ODAD4 GINS3 FFAR3 C9orf43 GJB2 MAML3 PKP4 TMEM52 PANK2 NPAS2 RAB8A NIM1K OLFM4 SERTM2 ORC2 SAP130 C19orf12 RTL5 ARRDC3 ZNF425 LRRC55 PGBD5 DGAT2 ABTB2 RNF152 SAMD4A PHKA2 TRIM13 PPL EPDR1 CYP4F22 POLE2 FBXW10 IL17RE CCDC57 CHODL NBPF1 CYP4F2 SLAIN1 EPHA4 SGK2 CTDSPL SDC1 TDRP CTPS1 FAM107A THSD4 ARHGEF26 ROR1 LMX1A PPP2R2D APBA1 SOX9 CCRL2 NCALD SLC37A1 STEAP3 RAB29 POU3F1 FAM124B RBPMS ELAVL1 BMF LASP1 MAFB ZMYND12 LRSAM1 NUP88 PDIA5 SLC13A2 CTNND1 TUBB2A TUFT1 SLC35D4 MAP3K13 GCLC CDON SPATS2L AKR1B10 SVOP WDR20 GADD45A ARNT SYTL3 WSB2 REPS1 NUDT4 FMO2 PACSIN2 HS3ST3A1 NDP SLC25A18 BMERB1 CA2 PAOX ZBTB16 PKLR MAGIX SMOX KLF13 RHCG SEC22C STC2 FIBIN LRIT3 GPR135 MYLK RANBP3L GGACT GDF6 KLHL29 TDRD5 FGD4 KLF15 METTL6 ALG14 NR1I2 ATP2B2 TP53BP1 CISH TMEFF2 SH3BGRL2 TRIM5 C15orf61 LNX1 NLRP6 CORIN FGF1 HLF PER2 CARS1 ETV6 COQ3 HIF3A HSD3B1 PRDM8 HOXA5 CBR1 TEKT5 TM6SF2 CYP26B1 GDF7 CTXND1 ARHGAP20 RARB SLC20A2 INHBA GLS2 DLST NME6 LMO4 NFIL3 STX2 FAM76A DISP1 PHF13 PTCH1 FBXO15 KLHL13 SLC1A3 NBPF10 MICAL2 ZBTB18 SLC7A2 OTUD7A C2orf72 IGSF23 MR1 TPX2 NSMF ARHGAP24 BCL2L13 ADGRA1 FH SLC1A2 SLC26A5 IRF2BP2 NPTX2 TMEM41A MBP HGD TMEM215 NR1D2 AVPR1A RNF157 ASCL1 RHOBTB3 TMEM245 HOXA3 CBFA2T3 SLC16A12 COG2 INO80C CRYGN SAT1 OAF BCORL1 SNAPC5 FKBP5 ITGB7 ANKRD33B SLC27A2 ADRB1 ASAP3 BRI3BP FANCC HS3ST3B1 BCL2L11 SCN8A SCN11A TCAF1 SLC13A5 TRIM29 CCDC24 SHC3 CALML4 LRCOL1 B3GLCT CKMT2 ST3GAL6 SMOC1 RNF149 ZNRF3 MKRN2 PAF1 TTC7A STRIP1 NECAB2 RNF185 SERPINE1 CHD1L ARHGEF37 PDZRN3 PPP1R3D NUTF2 CTCFL STAMBPL1 ARHGAP26 ZCWPW1 ALDH18A1 GVQW3 PER3 CLRN3 C1orf226 TIMM8A ERICH5 LINGO4 PPT2 LPCAT3 ASS1 GPD1 DCLK3 MAP2K6 SEC16B PDK4 IL36R BCKDK SPG21 DEFB132 REP15 RAC3 SLC15A1 ANP32A PSAT1 DUSP4 AGPS TTYH3 FANCE EGFR MAP2K1 SOX4 SIK2 SLC38A2 RIPPLY1 GNAO1 ZBED3 DTNB LGSN TENT5B ETNK2 TLE4 SNTB1 KLF9 SYBU ZC4H2 SLC26A3 OAT KDM1B GDPD1 RAB3C SLC40A1 RTL9 HPGDS DLG2 BTNL9 EVA1A SAMD5 CIART RGCC CLP1 RELN PPP1R21 KIAA1191 MREG TMEM37 RCL1 ZG16 NRBP1 SLC16A1 KLLN BHLHE40 SLC25A44 PRKCD CCL15 SLFNL1 CCDC71L PRELID2 SMYD3 SPRYD7 GPN3 GLDC RASD1 ASXL3 LZTS3 CDO1 SMARCA2 CELSR1 MAN1C1 MICU1 HORMAD2 NDRG1 ST3GAL5 PSEN2 PRSS36 SLC2A14 FOXO3 TMEM98 GRAMD2B PHLDA1 ATIC STEAP1B FLVCR2 NAV2 KIAA0930 WDFY2 SLC67A2 PDCD7 FANCF AUTS2 TUBB ACSF2 EXOSC2 TBC1D1 EPHA1 GID4 SLC30A10 RASSF4 CSMD2 NWD2 PNP TMEM17 BMP6 CSAD IP6K3 SLC19A1 LIPG TMEM131L CEACAM1 PIR FGFBP2 STAP2 OSBPL2 MAMLD1 NFKBIA OSBPL6 CORO2A CALCOCO2 RPP14 ABCC2 ST6GAL1 INKA2 RAB7B XRCC5 UPP2 ATP6V1H FBXW2 SPDYE12 SLC51B HK2
Column: mmc5.xlsx-STARNET_browser_9-ensembl

Genes (797): EPDR1 CFAP74 PGBD5 CASTOR2 NPTN GARNL3 GPD1 WSB2 NOTUM ESR1 SERPINE2 INHBA UPP2 TDRD5 ATP6V1H NPTX2 DGAT2 SLC24A1 FOXN4 TLE4 SNTB1 IFRD2 ANKRD33B SHC3 STX18 ICMT SYTL3 TEF ANP32A SPDYE12 PKP4 ADGRA3 CHP1 CRY1 TTYH3 PRODH PMS2 STEAP1 SNAI2 LMO4 FBXO15 PRDM8 PHF13 ZNF385D BMP6 PGM2 HS3ST3B1 POLE2 NRBP1 INPP5A RASSF4 EPHA4 SLC25A25 CDYL AQP6 IDO2 EEF2K TASP1 PLEKHA7 ROR1 IP6K3 PPP1R3D FNIP2 KLF15 BTG1 G0S2 CA2 APBA1 CCL15 EPHB1 CCDC24 ARHGAP10 GADD45A PHYHIPL CBFA2T3 FGD4 SLFNL1 ZNF487 NUTF2 AMZ1 CCRL2 POLR2C CS NR1D1 MAP2K1 HACD1 SAP30 SEC22C PDCD7 OAT SLC1A3 TRIM13 ST3GAL6 PSAT1 SERPINE1 SLC25A37 CKMT2 FKBP5 USP2 FGF1 PACSIN2 PHACTR3 SAT1 KIAA0930 GRPEL1 NET1 PDZRN3 PRKCE ALDH1B1 SLC6A12 DUSP4 ZG16 ARHGAP24 ZC4H2 MAGIX PPP2R2B TOX3 SH3RF3 HGD KBTBD11 PPT2 HIF3A NECAB2 SLC7A2 ZBTB18 HPR CEACAM1 CDON PPIP5K1 PTPRT RDH10 SDC1 HILPDA TMEM41A PIK3IP1 BSCL2 PDHB QDPR ELMO1 PSD4 ASXL1 PRSS8 CFAP91 LETM2 RNF157 FLVCR2 MYLK BCL2L11 SLC28A1 SPTBN4 SPPL3 DROSHA PDIA5 TMEM215 GTF3A NUTM2B ZMYND12 B3GALT1 TUBA8 CCN4 KLF10 KDM1B KIAA1191 KLLN ARG1 C1orf226 REP15 THRSP HTR2A WDFY2 DLG2 SMYD3 NSMF CYFIP2 LASP1 ARRDC3 LRR1 CDADC1 MROH2A INTS4 S1PR2 CBR1 ATP10D SLC19A1 PAF1 RAB3C SMOC1 STC2 GLS2 DGCR6 CALML4 CSAD GMPR RIPPLY1 SPATA9 TBC1D22B GASK1A IGSF21 NUDT4 SOAT2 HCN4 OTUD7A CORO2A TSC22D3 NTSR1 GOLGA2 SCN11A ADAM19 TRAPPC3L SRGAP2B IL17RE CARS1 SGK1 AQP3 PGBD2 EPHA1 TUBB2B GRK4 C15orf61 PLA2G5 ZFP36 ARSJ SLC67A2 C2orf72 C9orf43 PPP1R21 PPP2R5A SERTM2 SRGAP2 SPATS2L ALG14 FMO2 GPR153 CITED2 APOLD1 ACSF2 RNF149 NUP93 SLC35D4 TIMM8A LNX1 ARMC12 RHOBTB3 STX2 PRRT4 SCML2 NAV2 CLP1 SLC16A1 RTL5 FFAR4 MAP3K9 GDF6 CTDSPL SLC7A8 SLC26A5 TMEM245 ADARB1 IL36R LGSN GCLC FKBP4 COMT SLC25A33 ADORA2A SNAP91 AVPR1A F2RL2 INO80C XG TEKT5 GLUL STRIP1 B3GLCT ACSM2B AUTS2 MAP4 EVA1A FFAR2 ARHGEF37 N4BP2L1 BTC OSGIN1 BCL2L13 CYP11A1 NCALD SLC15A1 UBE2R2 RAD54L2 TM6SF2 FOXO1 DISP1 ASS1 MAML3 GID4 SMOX TMEM52 NR1I2 RHCG MB21D2 RCL1 FBXO36 LPCAT3 HOXA3 TMEM218 MTO1 UPB1 ZNF586 NME6 NRG3 SLC22A23 IL33R DYNLRB2 SLC1A2 KRT85 STAB2 ACO1 CYP3A5 USP18 PDE4DIP CCL14 SLC2A4 SAMD4A PYCR1 FFAR3 RAB26 TMEM150C POU3F1 CDO1 PPL TRIL MICU1 GAL3ST1 GDF7 TMEM140 ID4 LONRF3 IRF2BP2 DLST PCP4L1 IRF6 CLTCL1 ASCL1 ITGB7 ATP10A FAM117B CTCFL CEMIP2 CALN1 ARHGAP20 THSD4 ZNF608 CTPS1 ADGRA1 BRI3BP MBP ZNF821 DIP2A HMGA1 TUBB4A STAP2 FAM124A LONRF1 PTPDC1 LIAS DDIT4 COQ3 CCDC71L GOT2 H1-0 INKA2 CHD1L RAB7B CHD4 GPN3 ARHGEF26 NREP TTC7A ASAP3 ZCWPW1 RNF185 ALPK1 PANK1 RREB1 CCDC148 FZD5 KCNA4 CARMIL1 EXOSC2 NECTIN4 CYP4A22 TUFT1 SLC25A18 MTHFD1L HERPUD2 CIART DNMT3L RAB4A HSDL1 NBPF1 NECTIN1 CYP4F11 CRYGN ABHD17C SLC43A3 CKAP4 TMEM131L SLC16A9 RELN SOX4 CTXND1 KCTD15 ZBTB16 FANCA METTL6 RNF152 GJC3 DTNB SYBU TRIM29 GPR135 PER2 TUBA1B KIAA1549 APCDD1 HPGDS KCTD8 AKR1B10 SPG21 IQCE TCAF1 ENC1 F2RL3 MAP2K6 RAC3 CHODL ARNT PCED1B FERMT1 CISH CYP2C8 CYP2B6 SLC16A12 RAB29 C19orf12 MAMLD1 NLRP6 MICAL2 ZNF30 MYRIP NDRG1 ATP2B2 PDK4 MAFB DEFB132 MEST TMEM17 SLC30A10 LINGO4 RTL9 CORIN KDM4B STAC CYP4F2 DAO TENT5B IGSF23 ASXL3 BMAL1 EGFR DTNBP1 SLC2A14 NOAZFP CSF3 SLC51B PID1 MTUS2 ZBED3 OLFM4 CCL16 SH3BGRL2 DUSP3 ST3GAL5 ING2 RASD1 SLC13A2 SMAP2 TUBB4B RALGPS1 ADGRD1 STK35 SLC38A2 MREG MAT1A COLGALT2 PIR HECW2 CHDH KDM5B SLC26A3 RARB RBPMS STEAP2 GDA WASF1 DOK5 NOL7 CSMD2 ASB4 CELSR1 HAO2 RANBP3L PCBP3 NR1D2 STK38 SLC6A20 SMARCA2 PSMA2 DGKG TPX2 PCYT1B MEIOB TP53BP1 TUBB SIN3A HOXA5 STEAP3 COG2 HCN3 CUX2 PHLDA1 PUS3 CRYM LRSAM1 CYP4F22 ZNF425 CYP26B1 CIMIP6 HERPUD1 HLF BCKDK ELFN1 NDP LEAP2 HDAC1 ADSS1 SAP130 CYP8B1 PKLR MOGAT3 GNA14 DDX25 NRG4 TMEM138 XRCC5 EYA2 TCEA2 HS3ST3A1 GNAO1 SEC14L1 ATIC BAIAP2L1 BHLHE40 RNF24 APBB1IP OSBPL6 ARHGAP26 PRKCD TBC1D2B PNP PPP2R2D ZNF697 RAB8A TMEFF2 HORMAD2 RPH3AL PSTPIP2 P2RX7 MEX3A RPP14 SIK2 GRM2 PHKA2 FBXO7 MYORG RUFY1 FAM124B MERTK NCAPD3 PRSS36 RTL3 GRAMD2B SLC13A5 FAM107A ANKRA2 ETV6 FASN SLC25A43 KLHL29 SPSB1 ABTB2 LIPG MYLIP GGACT SCN8A TBC1D1 PNKD ACMSD PANK2 SLC27A2 NUP88 SEC61A2 CFAP20DC BMERB1 DPF3 RNF144B RGCC RNF146 SLAIN1 FANCF CTNND1 MPPED1 FH MRPS17 NRG2 NANOS1 EPN2 OAF SORCS2 PKNOX2 WDR20 FOXP3 DBP BHMT FANCE CAMKK1 DENND10 BCORL1 CLRN3 STEAP1B MSL1 SLC25A44 NBPF10 LRCOL1 GJB2 MAB21L4 NWD2 ASB13 IFNLR1 FKBP1B TMC7 TDRP ERICH5 SLCO4A1 TUBG1 KRTAP5-6 FAM76A SEC16B ABRACL PDLIM1 AMIGO1 REPS1 PLA1A RFLNA ST6GALNAC3 PRELID2 LIX1L CCNE1 SCN2A ASPA MLX FBXW10 SOX9 TKFC ADM UTS2 KLF9 HSD3B1 BHLHE41 ABCC2 TEX30 SH2B3 CLMN SIX4 CAND2 KLF13 CPS1 TUBB2A FBXW2 ZNF555 LRIT3 SNAPC5 TRIM5 EMP2 ALDH18A1 FGFBP2 KLHL13 ARL10 DIO1 CRY2 HK2 ADRB1 EYA4 SPIRE1 GDPD1 CATSPERE FANCC MKRN2 DCLK3 PSEN2 SLC17A2 OSBPL1A ANKFN1 ODAD4 WSB1 NLN SVOP OSBPL10 C1RL PBX2 BMF ELAVL1 ZDHHC23 TMEM98 STAU1 LIMD1 RHOU GLDC SLC12A6 FIBIN NSD2 KREMEN1 SUSD3 CALCOCO2 LRRC20 NR6A1 KTI12 DDO PTCH1 GBE1 CCDC57 SUDS3 PRICKLE2 PGBDF NPAS2 GINS3 TUBA1C PHF21A OSBPL2 POLB ORC2 TAGLN2 ST6GALNAC1 PAOX AGPS ETNK2 SPRYD7 NOS1AP TFCP2L1 TDO2 SAMD5 NT5DC3 STAMBPL1 NFIL3 ULBP3 PER1 SGK2 SLC20A2 TBX3 ANKRD29 ANGPT4 LMX1A CAMK2N1 MAP3K13 PER3 ARHGEF28 SLC40A1 OTUD1 SLC37A1 MCHR1 DYRK3 NFKBIA GCK SMAD7 CYP26A1 FOXO3 MAN1C1 KMO ST6GAL1 MR1 ZNRF3 TMEM37 BTNL9 NIM1K HS3ST2 GALNT11 LRRC55
Column: mmc5.xlsx-STARNET_browser_9-gene_symbol

Paper: PMC12489913
